Paper: PMC10724205
Gene lists read by software from the paper's tables and supplementary files (Rummagene). Names were converted to human gene symbols, whatever the organism studied; row order is not kept.

Column: 41467_2023_43780_MOESM4_ESM.xlsx-Supplementary_Table_2_-_TPM_and-Supplementary_Data_S2_RNAseq_gene_expression_data_for_different_Rh4_manipulations_shown_in_Figure_3A
Caption: of less than 0.05 after silencing of endogenous P3F compared to control (Supplementary Data **S2**)  Supplementary Data S2
Genes (837): ABAT, ABCC1, ABCF1, ABHD5, ABLIM3, ACKR3, ACTA2, ACTC1, ACVR2A, ADAR, ADGRB2, ADGRG1, ADORA1, ADRA1D, ADRA2A, AFF2, AGAP6, AGGF1, AGT, AGTR2, AK1, AKAP11, ALAD, ALDH1A3, ALK, ALMS1, ALOX5AP, ALPK2, AMIGO1, AMMECR1, AMOTL2, AMPD3, ANK1, ANK2, ANKMY2, ANKRD29, ANKRD40, ANKRD65, ANO5, AP1M1, AP3S1, AP5B1, APBB2, APOC1, APOE, APOL5, ARFGEF2, ARHGAP30, ARHGAP8, ARHGEF10, ARHGEF6, ARL10, ARMC7, ARMC8, ARMCX2, ARRB1, ASB2, ASNS, ATP1B3, ATP2A1, ATP2A3, ATP5MJ, AXIN2, B3GALNT2, B3GALT2, B4GALNT4, BAG2, BCAM, BCAS1, BCL11B, BEST3, BFAR, BKGD, BLCAP, BMP7, BRI3BP, BRSK1, BSPRY, BTBD7, BTF3L4, BTG2, BZW2, C1QTNF1, C1QTNF3, C1orf105, C21orf91, C4orf17, CA11, CAB39, CABLES1, CACNG1, CACUL1, CALCRL, CALD1, CALM1, CAMK2A, CAMSAP1, CAP2, CAPN2, CASS4, CBLN2, CCDC102B, CCDC141, CCDC180, CCDC3, CCDC71, CCDC89, CCDC90B, CCDC97, CCER2, CCKBR, CCL2, CCNB1IP1, CCND1, CCNI, CCNJ, CCNO, CCNY, CCSER1, CD164, CD36, CD59, CDC42EP3, CDCA4, CDH4, CDK9, CDKN1A, CDKN1C, CDRT15, CENPB, CEP164, CEP41, CFAP97D2, CFL2, CHAMP1, CHI3L2, CHIC1, CHST1, CHST10, CHST9, CHSY1, CIDEC, CKAP4, CKM, CKS2, CLDN12, CMTR1, CMTR2, CNOT4, CNOT6L, CNR1, COX18, COX7A2, COX7A2L, COX7B, COXFA4L2, CPD, CPSF7, CR2, CRIPT, CRISPLD2, CRMP1, CRYAB, CSPG5, CSTF2, CSTPP1, CTDSP2, CTDSPL, CTNS, CTSC, CYFIP2, CYTIP, DACT1, DAPK1, DBNDD1, DBX1, DCLK1, DCN, DDAH2, DDHD1, DDIAS, DDIT3, DDIT4, DEPDC1B, DEPDC7, DES, DGKE, DHCR7, DIAPH1, DIS3L, DMAC2, DMBX1, DMPK, DMRT2, DMRTA2, DNAAF19, DNAH9, DNAJB4, DNAL1, DOCK10, DOCK11, DOK7, DRGX, DSEL, DTX3L, DUSP3, DUSP4, DYRK2, ECI1, EDIL3, EFNB2, EIF1B, EIF4EBP2, ELAVL2, ELK3, ELMOD1, ELN, EML4, ENDOD1, EPAS1, EPB41, EPB41L4B, EPDR1, ERBB3, ERLIN2, ERRFI1, ERVW-1, ESYT3, ETS1, ETV1, EXOSC3, FAM107A, FAM124A, FAM13A, FAM9C, FBXO31, FCGBP, FCHO2, FCRLB, FGD4, FGF8, FGFR2, FGL2, FHDC1, FILIP1, FITM1, FJX1, FKBP14, FKBP9, FLT1, FMC1-LUC7L2, FOXA2, FOXC2, FOXF1, FOXK2, FOXL1, FOXM1, FOXN2, FOXS1, FREM1, FRG2, FRG2B, FRMD3, FRRS1, FST, FSTL3, FUBP3, GABRE, GABRQ, GADL1, GALNT2, GALNT7, GAREM1, GATA2, GATA6, GATM, GCNT1, GDF10, GEMIN5, GFAP, GID4, GLI1, GLI2, GLRX, GLRX2, GNAQ, GNG11, GOT2, GP6, GPCPD1, GPD2, GPR27, GPSM2, GRIK3, GRIP1, GRK6, GSTM4, GTF2A1, GTF2B, GTF2IRD1, GTF3C4, GULP1, HCFC2, HEATR6, HECTD3, HECW2, HELB, HIC2, HIP1, HIP1R, HIPK3, HIVEP2, HJV, HK2, HMG20B, HOMER1, HOXD8, HPRT1, HRH1, HS1BP3, HS3ST3A1, HS3ST3B1, HSPB3, HUNK, IARS2, ICMT, IDH1, IFI44L, IFIT1, IGFBPL1, IGSF8, IGSF9, IL1RAPL2, IL21R, IL32, IL6R, IMPG2, INHBE, INKA2, INPP4B, IP6K3, IPO11, IQCE, IQGAP3, IRAK1, IST1, ISYNA1, ITGA6, ITGAV, ITGB6, ITGB8, ITIH5, ITPKB, IWS1, JAKMIP2, JCAD, JMJD4, JPT1, JRK, JUN, KCNC2, KCND3, KCNF1, KCNH3, KCNJ11, KCNN3, KCTD12, KCTD15, KDM4B, KHDRBS3, KIAA0753, KIAA0825, KIAA1614, KIF26B, KIF3B, KIF5C, KIF7, KLF4, KLF6, KLHL24, KLHL31, KLHL41, KRT13, KRT17, KRT23, KRT40, KRTAP3-2, LDOC1, LEPROT, LFNG, LGI2, LGR5, LHX4, LIN7C, LMBR1, LMBR1L, LMNA, LMO4, LMO7, LMOD2, LMOD3, LOC102724594, LOXL2, LRFN5, LRIG3, LRP8, LRRC10B, LRRC58, LRRC8A, LRTM1, LSP1, LUZP2, LZTFL1, LZTR1, LZTS2, LZTS3, MACIR, MAF, MAGI2, MAP4, MAP6, MAP6D1, MAPK6, MARCHF3, MARCKSL1, MARVELD1, MB, MBNL1, MBOAT1, MDFI, MDGA1, MDM2, MED1, MED8, MEDAG, MEF2B, MEN1, MFAP3, MGAT3, MGLL, MIMS2, MIOS, MME, MN1, MOCS2, MORN1, MPC1, MRAP2, MRAS, MRLN, MRRF, MSANTD4, MSTN, MTA2, MTHFD2, MTLN, MTMR7, MTUS2, MUSTN1, MYBL2, MYBPHL, MYCL, MYCN, MYL1, MYL11, MYL4, MYL6B, MYMK, MYO16, MYO1E, MYOF, MYOG, MYOZ2, MYPN, NAAA, NANOS1, NAP1L4, NAPEPLD, NARF, NAT14, NCEH1, NDRG2, NDUFB9, NELL1, NETO1, NEU4, NFASC, NFYA, NGFR, NIPAL1, NKAIN1, NOG, NOS1, NR5A2, NRG1, NRP2, NT5C2, NTN1, NTN4, NTN5, NTNG2, NUAK1, NUDT11, NUDT14, NUPR1, ODAD2, OR14A2, OR6F1, OSTM1, OTOF, OTUD3, P3H2, PADI3, PALMD, PAPOLG, PARM1, PARP1, PBX1, PCDH7, PCDHGA3, PCSK6, PDE3B, PDE5A, PDGFRA, PDLIM5, PEG3, PERCC1, PEX10, PEX26, PHC1, PHLDA1, PI4K2A, PIEZO2, PIK3R3, PIPOX, PITPNM3, PITRM1, PKIA, PKP1, PLA2G5, PLAT, PLAU, PLCL2, PLEKHA4, PLEKHG1, PLPP6, PLPPR2, PLXDC2, PLXNC1, PMAIP1, PODXL, POMGNT1, POT1, POU3F1, POU4F1, PPARG, PPP1R16B, PPP2R2D, PPP2R3A, PPP2R3C, PPP3CB, PRADC1, PRDM12, PRDX6, PRKAR2A, PRKAR2B, PRKCA, PRKCE, PROX1, PRRX1, PRSS23, PRUNE2, PRXL2B, PSAT1, PSD3, PTBP3, PTGIS, PTPA, PTPRO, PTPRT, PYGM, R3HDM1, RAB3D, RAB9A, RAB9B, RABL2B, RAI14, RANBP3L, RAPGEF1, RAPGEF5, RASD1, RASSF4, RASSF5, RBBP9, RBFOX2, RBIS, RBM18, RBM24, RBMS1, RBP1, RBPJ, RCC2, RD3, REEP1, REPS1, RGR, RGS16, RGS19, RHOBTB2, RHOQ, RIMBP3, RIMBP3B, RNF138, RNF14, RNF150, RPAP3, RPIA, RPL39, RPRD1B, RPS27L, RRAS2, RUMY2, RUMY3, RWDD4, RYK, RYR3, S100PBP, SALL2, SAMD15, SAMD4A, SATB1, SCARA5, SCARF2, SCML2, SDC1, SDC3, SECISBP2, SECTM1, SELENON, SELENOW, SENP2, SEPTIN4, SERPINF1, SERTAD1, SETD7, SEZ6, SFMBT2, SFXN5, SH3BGR, SH3BGRL3, SH3GL1, SHANK2, SHISA6, SHISA7, SHISAL1, SHROOM4, SIGLEC11, SIMC1, SIRT2, SKI, SLC10A3, SLC15A3, SLC22A17, SLC24A3, SLC25A22, SLC25A24, SLC25A29, SLC25A34, SLC30A7, SLC35A5, SLC35F2, SLC38A3, SLC39A10, SLC46A3, SLC67A2, SLC7A8, SLCO3A1, SMARCA2, SMIM14, SMPD4, SMPX, SMYD1, SNN, SNRPN, SNTB1, SNURF, SNX5, SNX9, SOHLH2, SORBS1, SORCS1, SOX13, SOX6, SP1, SPG21, SPOP, SPOPL, SPPL3, SQLE, SRD5A1, SRGAP1, SRP68, SRSF9, ST6GALNAC6, ST7, ST8SIA2, STAC3, STAMBP, STAT1, STK26, STX11, STXBP1, SUCLG1, SULF1, SV2A, SYNGR2, SYT1, SYTL2, TAGLN, TAGLN3, TATDN2, TBC1D5, TBX19, TCF12, TCHH, TDRP, TECRL, TENM3, TEX15, TFAP2A, TFAP2B, TFPI, TGFBR3, TIGD4, TIMM10B, TJP1, TM4SF1, TMBIM6, TMCC2, TMCO4, TMED7, TMED9, TMEM120A, TMEM164, TMEM167A, TMEM200B, TMEM263, TMEM38A, TMEM38B, TMEM64, TMOD1, TMPRSS15, TMSB10, TMSB4X, TMT1A, TMTC1, TMX1, TNC, TNFAIP3, TNFAIP8, TNFRSF10B, TNNC2, TNNI1, TNNI2, TNNT1, TOR1B, TOX3, TP53BP2, TP63, TRAF3, TRDN, TRIM36, TRIM58, TRIM59, TRIM63, TRIM67, TRPC5OS, TSPAN15, TSPYL4, TTYH2, TUB, TUBB, TUSC2, UBE2E3, UBXN4, UGCG, UGP2, UHMK1, UNC45B, UNC80, USP38, UTP18, VAMP3, VAMP8, VANGL1, VAV3, VGLL2, VIPR2, VPS33B, VWA5A, VWDE, WASF1, WASF2, WASHC4, WNT11, WSB1, XXYLT1, ZBTB18, ZBTB34, ZC2HC1A, ZC3H14, ZCCHC9, ZDBF2, ZDHHC12, ZEB1, ZFP3, ZMAT3, ZNF25, ZNF26, ZNF267, ZNF273, ZNF300, ZNF322, ZNF37A, ZNF395, ZNF41, ZNF468, ZNF510, ZNF536, ZNF585B, ZNF644, ZNF699, ZNF780B, ZNF782, ZNF804A, ZNF853, ZSCAN31

Column: 41467_2023_43780_MOESM8_ESM.xlsx-Supplementary_Figure_S6-Unnamed_1
Caption: Source File
Genes (13): CLP1, DNAJB1, DNTTIP2, EP300, MED6, PAX3, PCF11, PYCR2, SRSF1, TAF9, TCF4, YTHDF2, YY1
